Gene lists read by software from the paper's tables and supplementary files (Rummagene). Names were converted to human gene symbols, whatever the organism studied; row order is not kept.

Genes (2387): A2M AAK1 AARS1 AARSD1 AASDHPPT ABAT ABCA2 ABHD10 ABHD11 ABHD12 ABHD14B ABHD16A ABI1 ABI2 ABLIM1 ABLIM2 ABR ACAA1 ACAA2 ACACA ACAD8 ACAD9 ACADM ACADS ACADSB ACADVL ACAN ACAT1 ACAT2 ACBD3 ACBD7 ACLY ACO1 ACO2 ACOT13 ACOT7 ACOT9 ACP1 ACSBG1 ACSF3 ACSL1 ACSL3 ACSL6 ACSS1 ACTA2 ACTB ACTBL2 ACTG1 ACTN1 ACTN2 ACTN4 ACTR1A ACTR1B ACTR2 ACTR3 ACTR3B ACYP2 ADAM10 ADAM22 ADAM23 ADCY2 ADD1 ADD2 ADD3 ADGRL1 ADGRL3 ADH5 ADO ADSS2 AFDN AFG3L2 AGAP2 AGAP3 AGK AGL AGPAT3 AGRN AGT AHCY AHCYL1 AHCYL2 AHNAK AHNAK2 AHSA1 AIFM1 AIMP1 AIP AK1 AK2 AK3 AK4 AK5 AKAP12 AKAP5 AKAP7 AKR1A1 AKR1B1 AKR7A2 ALAD ALB ALCAM ALDH1A1 ALDH1B1 ALDH1L1 ALDH2 ALDH3A2 ALDH4A1 ALDH5A1 ALDH6A1 ALDH7A1 ALDH9A1 ALDOA ALDOC AMPD2 AMPH ANK1 ANK2 ANK3 ANKFY1 ANKMY2 ANKRD29 ANKS1B ANLN ANP32A ANXA1 ANXA11 ANXA2 ANXA5 ANXA6 ANXA7 AP1B1 AP1G1 AP1M1 AP2A1 AP2A2 AP2B1 AP2M1 AP2S1 AP3B2 AP3D1 AP3M1 AP3M2 AP3S1 APBA2 APEH API5 APLP1 APMAP APOA1 APOD APOE APOO APOOL APP APPL1 APPL2 APRT AQP4 ARCN1 ARF4 ARF6 ARFGAP1 ARFGEF1 ARFGEF3 ARFIP1 ARFIP2 ARHGAP1 ARHGAP21 ARHGAP26 ARHGAP35 ARHGAP44 ARHGDIA ARHGDIB ARHGEF2 ARHGEF7 ARL1 ARL15 ARL2 ARL3 ARL6IP5 ARL8A ARL8B ARMC1 ARMC10 ARPC1A ARPC2 ARPC3 ARPC5 ARPC5L ARRB1 ASAH1 ASAP1 ASRGL1 ASS1 ATAD1 ATAD3A ATAT1 ATCAY ATG3 ATG4B ATG7 ATIC ATL1 ATP1A1 ATP1A2 ATP1A3 ATP1B1 ATP1B2 ATP1B3 ATP2A2 ATP2B1 ATP2B2 ATP2B3 ATP2B4 ATP5F1A ATP5F1B ATP5F1C ATP5F1D ATP5ME ATP5MF ATP5MG ATP5MK ATP5PB ATP5PD ATP5PO ATP6AP1 ATP6AP2 ATP6V0A1 ATP6V0C ATP6V0D1 ATP6V0D2 ATP6V1A ATP6V1B2 ATP6V1C1 ATP6V1D ATP6V1E1 ATP6V1F ATP6V1G2 ATP6V1H ATP8A1 ATP9A ATPAF1 ATXN10 AUH AVL9 B4GAT1 BAG2 BAG3 BAG5 BAG6 BAIAP2 BASP1 BAX BBOX1 BCAM BCAN BCAP31 BCAS3 BCL2L13 BCL2L2 BCS1L BDH1 BDH2 BID BIN1 BLVRA BLVRB BPHL BPIFB4 BPNT1 BRI3BP BRSK1 BSCL2 BSG BSN BZW1 C1QBP C1QC C2CD2L C2CD4C C2CD5 C3 C4BPA C6orf136 CA1 CA2 CA4 CAB39 CAB39L CACNA2D1 CACNA2D2 CACNA2D3 CACNB4 CACNG3 CACNG8 CACYBP CADM1 CADM2 CADM3 CADM4 CADPS CADPS2 CALB1 CALB2 CALD1 CALR CAMK1 CAMK1D CAMK1G CAMK2A CAMK2B CAMK2D CAMK2G CAMK4 CAMKK1 CAMKK2 CAMKV CAMSAP2 CAMSAP3 CAND1 CANX CAP1 CAP2 CAPG CAPN1 CAPN2 CAPNS1 CAPRIN1 CAPS CAPZA1 CAPZA2 CAPZB CARM1 CARMIL2 CARNS1 CARS1 CASK CASKIN1 CAT CAVIN1 CBR1 CBS CC2D1A CCAR1 CCDC22 CCDC43 CCDC6 CCDC88A CCDC92 CCS CCT2 CCT3 CCT4 CCT5 CCT6A CCT6B CCT7 CCT8 CD200 CD44 CD47 CD63 CD81 CD82 CD9 CD99L2 CDC37 CDC42 CDC42BPB CDC42EP4 CDC50A CDH13 CDH2 CDK5 CDS2 CELF2 CEND1 CEP128 CEP170B CERS1 CFL1 CFL2 CHCHD3 CHCHD6 CHDH CHL1 CHM CHMP1A CHMP2A CHMP6 CHP1 CHRM1 CIRBP CISD1 CISD2 CIT CKAP4 CKAP5 CKB CKMT1B CLASP1 CLASP2 CLDN11 CLDND1 CLIC1 CLIC4 CLINT1 CLIP1 CLIP2 CLNS1A CLPB CLPTM1 CLSTN1 CLTA CLTB CLTC CLTCL1 CLU CLVS1 CLVS2 CMAS CMBL CMPK1 CMTM5 CNDP2 CNKSR2 CNN3 CNP CNRIP1 CNTFR CNTN1 CNTN2 CNTNAP1 CNTNAP2 COA3 COASY COL4A1 COL4A2 COL6A1 COL6A3 COMMD7 COMT COPA COPB1 COPB2 COPE COPG1 COPS2 COPS3 COPS4 COPS5 COPS6 COPS7A COPZ1 COQ5 COQ6 COQ7 COQ8A COQ9 CORO1A CORO1B CORO1C CORO2B COTL1 COX20 COX4I1 COX5A COX5B COX6C COX7A2 COX7A2L COXFA4 CP CPE CPLX1 CPLX2 CPLX3 CPNE1 CPNE5 CPNE6 CPSF6 CPT1A CPT2 CRACDL CRAT CRIP2 CRK CRKL CRMP1 CROCC CRTAC1 CRTC1 CRYAB CRYL1 CRYM CRYZ CS CSDE1 CSE1L CSNK2A2 CSNK2B CSPG5 CSRP1 CST3 CSTB CTBP1 CTNNA1 CTNNA2 CTNNB1 CTNND1 CTNND2 CTPS1 CTSB CTSD CTSZ CTTN CUL1 CUL2 CUL3 CUL4A CUL4B CUL5 CUTA CYB5B CYB5R1 CYB5R2 CYB5R3 CYBRD1 CYC1 CYCS CYFIP1 CYFIP2 CYRIA CYRIB CYSTM1 CZIB DAAM1 DAAM2 DAD1 DARS1 DARS2 DBI DBN1 DBNL DBT DCAKD DCLK1 DCLK2 DCTN1 DCTN2 DCTN3 DCTN4 DCTN5 DCUN1D1 DCXR DDAH1 DDAH2 DDB1 DDHD2 DDOST DDRGK1 DDT DDX1 DDX17 DDX39B DDX3X DDX5 DDX6 DECR1 DENR DGKB DGKI DGLUCY DHRS7 DHX15 DHX9 DIABLO DIAPH1 DIP2B DIRAS1 DIRAS2 DLAT DLD DLG1 DLG2 DLG3 DLG4 DLGAP1 DLST DMAC2L DMTN DMXL2 DNAJA1 DNAJA2 DNAJA3 DNAJA4 DNAJB1 DNAJB2 DNAJB4 DNAJB6 DNAJC11 DNAJC5 DNAJC6 DNM1 DNM1L DNM2 DNM3 DNPEP DOCK3 DOCK4 DOCK9 DPM1 DPP10 DPP6 DPP8 DPYSL2 DPYSL3 DPYSL4 DPYSL5 DRG1 DSP DST DSTN DTD1 DTNA DUSP3 DYNC1H1 DYNC1I1 DYNC1I2 DYNC1LI1 DYNC1LI2 DYNLRB1 ECH1 ECHDC1 ECHS1 ECI1 EDF1 EEA1 EEF1A2 EEF1B2 EEF1D EEF1E1 EEF1G EEF2 EFHD2 EFR3B EFTUD2 EGFR EHD1 EHD2 EHD3 EHD4 EIF2AK2 EIF2B1 EIF2B3 EIF2B4 EIF2B5 EIF2S1 EIF3A EIF3B EIF3D EIF3E EIF3F EIF3G EIF3I EIF3J EIF3L EIF3M EIF4A1 EIF4A2 EIF4A3 EIF4B EIF4G1 EIF4G2 EIF4G3 EIF4H EIF5 EIF5A EIF6 EIPR1 ELAVL1 ELAVL2 ELAVL4 ELOB ELOC EMC2 EMD ENDOD1 ENO1 ENO2 ENOPH1 ENPP6 EPB41L1 EPB41L2 EPB41L3 EPDR1 EPHA4 EPHX1 EPM2AIP1 EPN1 EPN3 EPRS1 EPS15L1 ERAP1 ERC2 ERGIC1 ERI3 ERLIN1 ERLIN2 ERMN ERO1A ERP29 ERP44 ESYT1 ESYT2 ETF1 ETFA ETFB ETFDH ETHE1 EWSR1 EXOC1 EXOC2 EXOC3 EXOC4 EXOC5 EXOC7 EXOC8 EZR FABP3 FABP5 FABP7 FAF2 FAHD1 FAM114A2 FAM120A FAM162A FAM169A FAM171B FAM177A1 FAM241B FAM81A FARP1 FARSA FARSB FASN FASTKD2 FAT3 FBXL16 FBXL18 FBXO2 FBXO41 FDPS FECH FERMT2 FGA FGB FGF1 FGG FH FHL1 FIBP FIS1 FKBP1A FKBP2 FKBP3 FKBP4 FKBP8 FLII FLNA FLNB FLOT1 FLOT2 FMN2 FMNL2 FN3K FNBP1 FNTA FSCN1 FSD1 FSD1L FTH1 FTL FUNDC1 FUNDC2 FUS FXN FXR2 FXYD1 FXYD6 FXYD7 FYN G3BP2 G6PD GABARAPL2 GABBR2 GABRA1 GABRB2 GABRG2 GAD1 GAK GALC GALK1 GALM GANAB GAP43 GAPDH GAPVD1 GARS1 GAS2L1 GATD1 GBE1 GCDH GCLC GDA GDAP1 GDAP1L1 GDI1 GDI2 GDPD1 GET3 GET4 GFAP GFM1 GFUS GGT7 GHITM GIPC1 GIT1 GJA1 GK GLIPR2 GLO1 GLOD4 GLRX3 GLS GLTP GLUD1 GLUL GM2A GMFB GMPS GNA11 GNA13 GNAI1 GNAI2 GNAO1 GNAQ GNAS GNAZ GNB1 GNB2 GNB5 GNG3 GNL1 GNPDA1 GOLGA3 GOLGA7 GOLGA7B GOT1 GOT2 GPC1 GPD1L GPD2 GPHN GPI GPM6A GPM6B GPR158 GPRC5B GPRIN1 GPS1 GPX1 GPX4 GRB2 GRHPR GRIA2 GRIA3 GRIN1 GRIPAP1 GRK2 GRM3 GRM5 GRPEL1 GSDME GSK3A GSK3B GSN GSPT1 GSR GSS GSTK1 GSTM2 GSTM3 GSTM5 GSTO1 GSTP1 GSTT1 GTF2I GUCY1A2 GUCY1B1 GUK1 GYG1 GYS1 H1-0 H1-10 H1-2 H1-4 H3-7 H4C12 HABP4 HACD3 HADH HADHA HADHB HAGH HAPLN1 HAPLN2 HAPLN4 HARS1 HBA2 HBB HBD HBG2 HCN1 HDAC11 HDHD2 HDLBP HEBP1 HEBP2 HEPACAM HGS HIBADH HIKESHI HINT1 HINT3 HIP1R HK1 HMGB1 HMOX2 HNMT HNRNPA0 HNRNPA1 HNRNPA2B1 HNRNPA3 HNRNPAB HNRNPC HNRNPD HNRNPH1 HNRNPH3 HNRNPK HNRNPL HNRNPM HNRNPR HNRNPU HNRNPUL2 HOMER1 HOOK3 HP HP1BP3 HPCA HPCAL1 HPCAL4 HPRT1 HRAS HSD17B10 HSD17B12 HSD17B4 HSD17B8 HSDL1 HSDL2 HSP90AA1 HSP90AB1 HSP90B1 HSPA12A HSPA12B HSPA13 HSPA1A HSPA2 HSPA4 HSPA4L HSPA5 HSPA6 HSPA8 HSPA9 HSPB1 HSPD1 HSPE1 HSPG2 HSPH1 HTT HUWE1 HYCC2 HYOU1 IAH1 IARS2 IBA57 ICAM1 ICAM5 IDH1 IDH2 IDH3A IDH3B IDH3G IFT81 IGBP1 IGSF21 IGSF8 IGSF9B ILF2 ILF3 IMMT IMPDH2 INA INF2 INPP1 INPP4A IPO5 IPO7 IPO9 IQGAP1 IQSEC1 IQSEC2 IRGQ ISCA1 ISCU ISOC1 IST1 ISYNA1 ITFG1 ITGA6 ITGA7 ITGAV ITGB1 ITGB8 ITM2C ITPK1 ITPKA ITPR1 ITSN1 IVD JAM2 JAM3 KARS1 KATNAL1 KATNAL2 KATNB1 KBTBD11 KCNA2 KCNAB2 KCNMA1 KCTD12 KGD4 KHDRBS1 KHSRP KIAA0513 KIAA1217 KIAA1549 KIAA1549L KIF1A KIF21A KIF2A KIF3A KIF3B KIF5B KIF5C KIFAP3 KIFBP KLC2 KNDC1 KPNA3 KPNA4 KPNB1 KRAS KSR2 KTN1 KYAT3 L1CAM LAMA2 LAMA5 LAMB2 LAMC1 LAMP1 LAMP2 LAMP5 LAMTOR1 LAMTOR3 LANCL1 LANCL2 LAP3 LARP1 LARS1 LASP1 LCP1 LDHA LDHB LEMD2 LETM1 LGALS1 LGALS3 LGALS3BP LGALSL LGI1 LGI3 LGI4 LHPP LIMCH1 LIN7A LIN7B LINGO1 LLGL1 LMAN1 LMAN2 LMNA LMNB2 LMO7 LNPK LONP1 LPCAT4 LRP1 LRPPRC LRRC40 LRRC47 LRRC4B LRRC57 LRRC59 LRRC8A LRSAM1 LSAMP LSM12 LSM2 LSM3 LTA4H LY6H LYNX1 LYPLAL1 LYRM4 LYSMD2 LZIC LZTFL1 M6PR MACF1 MACROD1 MACROH2A1 MADD MAG MAGI2 MAIP1 MAL2 MAOA MAOB MAP1A MAP1B MAP1LC3A MAP1S MAP2 MAP2K1 MAP2K2 MAP2K4 MAP2K6 MAP4 MAP6 MAP6D1 MAP7D1 MAPK1 MAPK15 MAPK3 MAPK8 MAPK8IP3 MAPRE1 MAPRE2 MAPRE3 MAPT MARCKS MARCKSL1 MARK2 MARK3 MARK4 MAT2A MAT2B MATR3 MBLAC2 MBOAT7 MBP MCAM MCCC1 MCCC2 MCTS1 MCU MDH1 MDH2 ME1 ME2 ME3 MECP2 MECR MFF MFN2 MFSD6 MGLL MGST1 MGST3 MICAL3 MICOS13 MIEN1 MIF MINK1 MKRN3 MLEC MLF2 MLYCD MMAB MMS19 MMUT MOBP MOCS1 MOG MON2 MPC2 MPI MPP1 MPP2 MRAS MROH1 MRPL12 MRPL46 MRPL49 MSN MT-ATP6 MT-CO1 MT-CO2 MT-ND1 MT-ND2 MT-ND4 MT-ND5 MTARC2 MTCH1 MTCH2 MTCL3 MTDH MTFR1L MTHFD1 MTHFD1L MTIF2 MTM1 MTMR2 MTOR MTPN MTSS2 MTURN MTX2 MTX3 MUC16 MVD MVP MYADM MYDGF MYEF2 MYH10 MYH14 MYH9 MYL6 MYL6B MYLK MYO18A MYO1B MYO1D MYO5A MYO6 NACA NADK2 NAGK NAMPT NANS NAP1L1 NAP1L4 NAP1L5 NAPA NAPB NAPG NARS1 NAXD NAXE NBEA NBEAL1 NCALD NCAM1 NCAM2 NCAN NCDN NCEH1 NCKAP1 NCKIPSD NCLN NCOA2 NCS1 NCSTN NDEL1 NDRG1 NDRG2 NDRG3 NDRG4 NDUFA10 NDUFA12 NDUFA13 NDUFA2 NDUFA5 NDUFA6 NDUFA7 NDUFA8 NDUFA9 NDUFAF3 NDUFB10 NDUFB11 NDUFB3 NDUFB4 NDUFB5 NDUFB6 NDUFB8 NDUFB9 NDUFC2 NDUFS1 NDUFS2 NDUFS3 NDUFS4 NDUFS5 NDUFS7 NDUFS8 NDUFV1 NDUFV2 NDUFV3 NEBL NECAB1 NECAB2 NECAP1 NECTIN1 NEDD8-MDP1 NEFH NEFL NEFM NEGR1 NENF NF1 NFASC NFS1 NFU1 NGEF NHERF1 NID1 NID2 NIF3L1 NIPSNAP1 NIPSNAP2 NIPSNAP3A NIPSNAP3B NIT1 NKIRAS1 NLGN2 NLN NME1 NME3 NMT1 NNT NONO NOVA2 NPEPPS NPLOC4 NPM1 NPTN NPTX1 NRAS NRBP1 NRBP2 NRCAM NRXN1 NRXN3 NSF NSFL1C NT5C2 NT5DC3 NT5E NTM NTRK2 NUCLEOLIN NUDC NUDCD2 NUDCD3 NUDT13 NUDT21 NUDT3 NUDT5 NUMA1 NUMBL NUP62 OAT OCIAD1 OCRL OGA OGDH OGDHL OGT OLA1 OLFM1 OMG OPA1 OPALIN OPCML OPTN OSBP OSBPL1A OSBPL8 OSTF1 OTUB1 OXCT1 OXR1 OXSR1 P4HB PA2G4 PABPC1 PABPC4 PACS1 PACSIN1 PACSIN2 PADI2 PAFAH1B1 PAFAH1B2 PAFAH1B3 PAICS PAK1 PAK2 PAK3 PALM PALM2AKAP2 PANK4 PARK7 PARP1 PBXIP1 PC PCBD1 PCBP1 PCBP2 PCCA PCCB PCDH1 PCDH7 PCDH9 PCK2 PCLO PCMT1 PCSK1N PCYOX1 PCYOX1L PCYT2 PDAP1 PDCD10 PDCD6 PDCD6IP PDE12 PDE1A PDE1B PDE2A PDE6D PDHA1 PDHB PDHX PDIA3 PDIA4 PDIA6 PDK2 PDK3 PDLIM5 PDXK PDXP PEA15 PEBP1 PEPD PEX14 PEX16 PEX19 PEX5L PFAS PFDN1 PFDN2 PFDN4 PFDN5 PFKFB2 PFKL PFKM PFKP PFN1 PFN2 PGAM1 PGAM5 PGD PGK1 PGLS PGM1 PGM2 PGM2L1 PGM3 PGP PGRMC1 PGRMC2 PHACTR1 PHB1 PHB2 PHF24 PHGDH PHLDB1 PHPT1 PHYHD1 PHYHIP PHYHIPL PI4KA PICALM PICK1 PIK3R1 PIK3R4 PIN1 PIP4K2A PIP4K2B PIP5K1C PITHD1 PITPNA PITPNB PKM PKP4 PLAA PLCB1 PLCD1 PLCD3 PLCL1 PLCL2 PLD3 PLEC PLEKHA1 PLEKHA6 PLEKHB1 PLGRKT PLIN3 PLLP PLP1 PLPBP PLPP3 PLS3 PLSCR3 PLSCR4 PLXNA1 PLXNA4 PLXNB1 PLXNB2 PLXNC1 PMM1 PMP2 PMPCB PMVK PNP PNPLA6 PNPO PNPT1 PODXL POR PPAT PPCS PPFIA2 PPFIA3 PPFIA4 PPIA PPIB PPID PPIL1 PPIL3 PPM1B PPM1F PPM1H PPME1 PPP1CA PPP1CB PPP1CC PPP1R12A PPP1R7 PPP1R9A PPP1R9B PPP2CA PPP2R1A PPP2R2A PPP2R2D PPP2R5A PPP2R5B PPP2R5D PPP2R5E PPP3CA PPP3CB PPP5C PPP6R2 PPT1 PRAF2 PRDX1 PRDX2 PRDX3 PRDX4 PRDX5 PRDX6 PREP PREPL PRKAA1 PRKACA PRKACB PRKAG1 PRKAR1A PRKAR1B PRKAR2A PRKAR2B PRKCA PRKCB PRKCE PRKCG PRKCSH PRKDC PRKRA PRMT1 PRMT5 PRNP PRODH PRPF19 PRPF8 PRPS1 PRPSAP1 PRPSAP2 PRRT2 PRUNE1 PRXL2A PSAP PSAT1 PSD3 PSIP1 PSMA1 PSMA2 PSMA3 PSMA4 PSMA5 PSMA6 PSMA7 PSMB1 PSMB2 PSMB3 PSMB4 PSMB5 PSMB6 PSMB7 PSMC1 PSMC2 PSMC3 PSMC4 PSMC5 PSMC6 PSMD1 PSMD11 PSMD12 PSMD13 PSMD2 PSMD3 PSMD4 PSMD5 PSMD6 PSMD8 PSMD9 PSME1 PSME2 PSMF1 PSPC1 PTBP1 PTBP2 PTDSS2 PTGDS PTGES2 PTGES3 PTGFRN PTGR3 PTK2 PTK2B PTMA PTMS PTP4A1 PTPA PTPMT1 PTPN11 PTPN23 PTPRA PTPRD PTPRE PTPRS PTPRZ1 PTRHD1 PUF60 PURA PYGB PYGM QDPR QKI RAB10 RAB11B RAB14 RAB18 RAB1A RAB1B RAB21 RAB22A RAB23 RAB24 RAB27B RAB2A RAB31 RAB33B RAB35 RAB39B RAB3A RAB3C RAB3D RAB3GAP1 RAB3GAP2 RAB4A RAB4B RAB5A RAB5B RAB5C RAB6A RAB6B RAB7A RAB8B RAB9A RABEP1 RABGEF1 RABGGTA RABIF RABL6 RAC1 RACK1 RAD23A RAD23B RALA RALB RALBP1 RALGAPB RALY RAN RANBP1 RANBP6 RANGAP1 RAP1A RAP1B RAP1GAP RAP1GAP2 RAP1GDS1 RAP2A RAP2B RAP2C RAPGEF2 RAPGEF5 RARS1 RASA2 RASAL1 RASGRF2 RBBP4 RBM8A RBMX RBP1 RBSN RDH11 RDH13 RDH14 RDX REEP5 REEP6 RELCH RGS6 RGS7 RHEB RHOA RHOB RHOG RHOT1 RIC8A RIDA RIMS1 RIMS3 RIT1 RMDN1 RMDN3 RMND1 RNH1 RNPEP RO60 ROCK2 ROGDI RPA2 RPA3 RPH3A RPL10A RPL11 RPL12 RPL13 RPL13A RPL14 RPL15 RPL18 RPL18A RPL23 RPL23A RPL24 RPL27 RPL27A RPL28 RPL3 RPL30 RPL31 RPL34 RPL35 RPL35A RPL36 RPL4 RPL5 RPL6 RPL7 RPL7A RPL8 RPLP0 RPLP1 RPLP2 RPN1 RPN2 RPS10 RPS11 RPS12 RPS13 RPS14 RPS15A RPS16 RPS18 RPS19 RPS2 RPS20 RPS23 RPS25 RPS28 RPS3 RPS3A RPS4X RPS5 RPS6 RPS6KA2 RPS7 RPS8 RPS9 RPSA RPTOR RRAS RRM2B RSU1 RTCA RTCB RTN1 RTN3 RTN4 RTN4RL2 RTRAF RUBCNL RUFY2 RUFY3 RUNDC3A RUVBL1 RUVBL2 RWDD1 RYR2 S100A1 S100A13 S100A8 S100A9 S100B SACM1L SAMM50 SAR1A SARM1 SARS2 SBDS SBF1 SCAI SCAMP1 SCAMP5 SCARB2 SCCPDH SCD5 SCFD1 SCG2 SCN2A SCN2B SCN8A SCO1 SCP2 SCRN1 SDC3 SDCBP SDHA SDHB SDR39U1 SEC14L2 SEC22B SEC23A SEC24C SEC31A SEC61B SEL1L SELENBP1 SEPTIN10 SEPTIN11 SEPTIN2 SEPTIN3 SEPTIN4 SEPTIN5 SEPTIN6 SEPTIN8 SEPTIN9 SERPINA1 SERPINA3 SERPINB1 SERPINB6 SERPING1 SESTD1 SET SF3A3 SF3B1 SF3B3 SFN SFPQ SFXN1 SFXN3 SFXN5 SGIP1 SGTA SGTB SH3BGRL SH3BGRL2 SH3GL1 SH3GL2 SH3GL3 SH3GLB1 SH3GLB2 SH3PXD2A SHANK2 SHANK3 SHISA4 SHPK SHTN1 SIRPA SIRPB1 SIRT2 SKIC8 SKP1 SLC12A2 SLC12A5 SLC16A1 SLC17A7 SLC1A2 SLC1A3 SLC1A4 SLC24A2 SLC25A1 SLC25A11 SLC25A12 SLC25A13 SLC25A20 SLC25A22 SLC25A23 SLC25A27 SLC25A3 SLC25A4 SLC25A40 SLC25A46 SLC25A5 SLC25A6 SLC27A4 SLC2A1 SLC30A3 SLC32A1 SLC3A2 SLC44A1 SLC44A2 SLC4A1 SLC4A10 SLC4A4 SLC4A7 SLC6A1 SLC6A17 SLC6A7 SLC7A14 SLC7A5 SLC8A1 SLC8A2 SLC9A6 SLIRP SLK SMAP1 SMS SNAP23 SNAP25 SNAP29 SNAP91 SNCA SNCB SNCG SND1 SNF8 SNPH SNRNP200 SNRPA1 SNRPD1 SNRPD2 SNRPD3 SNRPE SNTA1 SNTB1 SNU13 SNX1 SNX12 SNX2 SNX27 SNX3 SNX30 SNX4 SNX5 SNX6 SNX9 SOD2 SORBS1 SORD SORT1 SPART SPATA20 SPCS3 SPR SPTAN1 SPTB SPTBN1 SPTBN2 SRC SRCIN1 SRGAP2 SRGAP3 SRI SRM SRP14 SRP54 SRP68 SRPRB SRR SRSF1 SRSF3 SRSF7 SSB SSBP1 SSR1 SSR4 ST13 STAM STAT1 STAT3 STIM1 STIP1 STK32C STMN1 STMN2 STOM STOML2 STRAP STRIP1 STRN STRN3 STUB1 STUM STX12 STX1A STX1B STX4 STX6 STX7 STX8 STXBP1 STXBP3 STXBP5 STXBP5L STXBP6 SUB1 SUCLA2 SUCLG1 SUCLG2 SUGP2 SUGT1 SULT2A1 SULT4A1 SURF1 SURF4 SV2A SV2B SVIP SWAP70 SYN1 SYN2 SYN3 SYNCRIP SYNE1 SYNE2 SYNGAP1 SYNGR1 SYNGR2 SYNGR3 SYNJ1 SYNPO SYNPR SYP SYPL1 SYT1 SYT12 SYT2 SYT5 SYT7 TACC1 TAF1 TAGLN TAGLN2 TAGLN3 TALDO1 TAOK1 TAOK2 TARDBP TARS1 TAX1BP1 TBC1D10B TBC1D13 TBC1D15 TBC1D17 TBC1D24 TBC1D9B TBCB TBCC TBCD TCP1 TCP11L1 TECR TEX2 TF TFAM TFG TFRC TGM2 THNSL1 THOP1 THY1 TIAM2 TIGAR TIMM13 TIMM21 TIMM29 TIMM44 TIMM50 TIMM8A TIMM9 TINAGL1 TIPRL TJP1 TJP2 TK2 TKT TLN1 TLN2 TMED10 TMED4 TMED5 TMED9 TMEM109 TMEM11 TMEM126A TMEM205 TMEM33 TMEM65 TMEM70 TMOD1 TMOD2 TMPO TMT1A TMX1 TMX3 TMX4 TNC TNPO1 TNPO2 TNPO3 TNR TNS1 TNS3 TOLLIP TOM1 TOM1L2 TOMM20 TOMM22 TOMM40 TOMM40L TOMM70 TOR1A TPD52 TPD52L1 TPD52L2 TPI1 TPM1 TPM2 TPM3 TPM4 TPP1 TPP2 TPPP TPPP3 TPR TPRG1L TPT1 TRAP1 TRAPPC1 TRAPPC3 TRAPPC4 TRAPPC5 TRIM2 TRIM28 TRIM3 TRIO TRNT1 TSC2 TSC22D1 TSC22D4 TSFM TSG101 TSN TSNAX TST TTC1 TTC7B TTC9 TTLL12 TTN TTYH1 TUBA1B TUBA3C TUBA4A TUBA8 TUBB TUBB2A TUBB2B TUBB3 TUBB4A TUBB4B TUBB6 TUFM TWF2 TXN TXNDC12 TXNDC17 TXNDC5 TXNL1 TXNRD1 U2AF2 UBA1 UBA3 UBA5 UBA6 UBAP2L UBE2K UBE2L3 UBE2M UBE2N UBE2O UBE4A UBL4A UBLCP1 UBQLN1 UBQLN2 UBR4 UBXN6 UCHL1 UCHL3 UCHL5 UFD1 UFL1 UGGT1 UGP2 UNC13A UPF1 UQCC1 UQCC2 UQCR10 UQCRB UQCRC1 UQCRC2 UQCRFS1 UQCRQ URM1 USO1 USP10 USP11 USP14 USP46 USP5 USP7 USP9X UTRN VAC14 VAMP1 VAMP3 VAMP4 VAMP5 VAPA VAPB VARS1 VAT1 VAT1L VBP1 VCAN VCL VCP VDAC1 VDAC2 VDAC3 VGF VIM VPS11 VPS13A VPS13C VPS16 VPS18 VPS25 VPS26A VPS26B VPS29 VPS33A VPS33B VPS35 VPS45 VPS50 VPS51 VPS52 VPS53 VSNL1 VTA1 VTI1B VWF WARS1 WASF1 WASF3 WASHC4 WASHC5 WASL WBP2 WDFY1 WDR1 WDR13 WDR37 WDR44 WDR47 WDR48 WDR7 WDR77 WDR82 WIPI2 WNK1 WRN XPNPEP1 XPO1 XPO7 XPOT XRCC5 XRCC6 YARS1 YES1 YKT6 YWHAB YWHAE YWHAG YWHAH YWHAQ YWHAZ ZFYVE1
Column: 40478_2022_1387_MOESM3_ESM.xlsx-frontal_NDC_vs_FTD-GRN-UniProt_gene_symbol; 40478_2022_1387_MOESM8_ESM.xlsx-FTD-GRN_all_prot_n_579-UniProt_gene_symbol
Caption: Significant differential protein expression (Fig. 2, Table 5, and Additional File **3**)  Additional file 3 Lists of unique proteins detected and quantified within frontal and temporal cortical tissues for the RiMOD-FTD genetic subtypes. Proteins were selected using quality filtering on peptide level (q ≤10-3 in at least 50% of samples per group, i.e. NDC or FTD). For every protein, the raw fold change, raw p-value, multiple comparison corrected q-value, and effect size (d) are given for the statistical comparison between NDC and FTD subtype. In addition, columns are included which note whether a protein has passed statistical testing (either p < 0.05 or q < 0.05). Furthermore, the differential expression of several well-known neurodegeneration (ND)-related proteins in frontal cortical FTD-GRN vs NDC and temporal cortical FTD-MAPT vs NDC are highlighted. -; not detected within study cohort

Paper: PMC9261008 (part 1 of 3)
